Paper: PMC12218055
Gene lists read by software from the paper's tables and supplementary files (Rummagene). Names were converted to human gene symbols, whatever the organism studied; row order is not kept.

Column: 41598_2025_Article_8416.nxml-Table_1-GENE
Genes (23): ANAPC4, AP2A1, ARHGAP27, ARHGEF38, ATF6B, C2, CYP21A2, DONSON, DXO, EHMT2, GON4L, GSTCD, HSD17B14, IFNAR1, ITSN1, KAT7, MYL3, PKLR, PRSS50, PTOV1, RAB25, SPHK2, THBS3

Column: 41598_2025_8416_MOESM1_ESM.xlsx-S4-Unnamed_3
Genes (79): ACSL6, AGER, ALS2CL, ANAPC4, AP2A1, AQP7, ARHGAP27, ARHGEF38, ATF6B, ATG4D, BCL11A, BCL2L12, BHLHE41, C2, C4B, C6orf136, C6orf15, CD37, CRHR1, CRYZL1, CYP21A2, DCST1, DNAJC28, DONSON, DPP9, DXO, EFNA3, EHMT2, EIF5AL1, FBRSL1, GART, GON4L, GSTCD, HCN3, HLA-DQB2, HRC, HSD17B14, ICAM3, IFNA10, IFNAR1, ILF3, ITSN1, KAT7, KEAP1, LENEP, LMNA, LRRC37A, MAPT, MUC21, MUC5AC, MX1, MYH14, MYL3, NAPSA, NELFE, NUP62, OAS3, P2RX2, PIAS4, PKLR, PPP1R18, PRSS50, PTOV1, RAB25, RAVER1, RNF39, RXFP4, SCAF1, SIGLEC11, SLC44A4, SLC6A20, SNRNP70, SON, SPHK2, TBC1D17, THBS3, ZBTB7A, ZNF473, ZNF778
